Source: Rummagene, which extracts columns of genes from supplementary tables. Genes are given as human symbols even where the study used another organism, and not in the table's order.

Genes (9): ADCY1, ADCY2, ADCY3, ADCY4, ADCY5, ADCY6, ADCY7, ADCY8, ADCY9
Column: 1471-2393-7-S1-S10.nxml--Member
Caption: allocated into one of four subgroups, according to their modes of regulation [9] (table **2**)  Adenylyl cyclase (ADCY) isoformsADCY1ADCY3ADCY8ADCY2ADCY4ADCY7ADCY5ADCY6ADCY9

Paper: PMC1892051
